Paper: PMC7579713
Source: Rummagene, which extracts columns of genes from supplementary tables. Genes are given as human symbols even where the study used another organism, and not in the table's order.

Column: JCMM-24-11691-s003.xlsx-Merge-UP
Caption: genes, 132 mRNAs were increased and 195 mRNAs were decreased (Figure 1C and Table **S3**)  Table S3  Click here for additional data file
Genes (130): CENPK ELN PBK CTSC GLIS3 SCIN SRPX2 FLNA S1PR3 GBP1 AEBP1 ANXA1 LAIR1 HJURP FOXD1 SP100 FANCI SBNO2 CKS2 CKAP2L EZH2 PABPC1L KIF20A SLC4A2 GAS1 WEE1 MCM5 CD300A HSPG2 POLH CDC45 AQP1 EMILIN1 MUC1 FCGBP SMC4 NAMPT RAD51AP1 TNFRSF19 NDC80 TLR2 FOXM1 CDCA8 NRP1 SPOCD1 CD151 PLEKHA4 CDC25A TACC3 BUB1B CHEK1 IQGAP2 CALD1 CD163 PLP2 GBP2 SERPINE1 PPIC KIF4A CASP1 UNC93B1 SLAMF8 TEAD2 PSMB8 HMMR TTK MELK PCLAF PTX3 CDC20 MS4A6A CEBPD LAMC1 KLHDC8A CDCA3 CP SERPINH1 PIMREG CD276 ODF2 MDK CENPF LMNB1 MAP3K6 KIFC1 CFI PDPN STEAP3 NEXN NIBAN1 BUB1 GNG12 AURKA RGS1 EMP1 TPX2 RNASE6 PLAU CEP55 NCAPG MMP14 ANXA2 DTL CENPM APOL4 NCAPH TNC GINS2 NUF2 SERPINA3 VIM HAUS8 FBXO5 MGP CDCA7L SPC24 FN1 FAM20C BIRC5 BARD1 KIAA0040 RRM2 GTSE1 TFPI TENT5A PLEKHG2 NUSAP1 CD44 RRBP1 DNALI1

Column: JCMM-24-11691-s003.xlsx-Merge-DOWN
Caption: genes, 132 mRNAs were increased and 195 mRNAs were decreased (Figure 1C and Table **S3**)  Table S3  Click here for additional data file
Genes (190): VSTM2A SVOP HPCAL4 NRSN1 DIRAS2 L1CAM PPP1R16B CHD5 GRIN2C SSTR1 SNAP91 SNCG GABRB3 CABP1 MACROD2 TTC9B CHRM1 SHISA7 DLGAP3 FRMPD4 ATP6V1G2 LY6H RAPGEF4 ST8SIA3 CRH HLF B3GALT2 LRRC7 KCNQ5 SOWAHA FA2H WSCD2 DLG2 ADCY2 PRKCZ MAPK8IP2 ATP8A2 SHANK2 MAP4 UNC13C CHGA RAPGEF3 SPOCK3 RXFP1 PRKCB VSTM2L CPLX2 RALGAPA2 PDE2A CNTN3 TMEM130 NEGR1 LRFN5 KCTD4 PDE1A SLC8A2 RUNDC3A FEZF2 SCN2A BEND4 RAB3C NTSR2 KLHL32 SLC60A1 FBXL16 RHBDL1 KCNQ2 KCNJ9 SLC7A14 GOLGA7B RAPGEFL1 CNTNAP2 SHISAL1 SH3GL2 PPP2R2C GABRG1 GNAL NEUROD6 CCDC85A SNCA HRH3 SEMA4D AMER3 LDB3 MAGEE1 SCN3B NRXN3 PNMA8B STYK1 CNTN4 RGS7 OPCML STXBP6 OLFM1 RBFOX3 GRIN1 REPS2 STXBP5L CDH18 DACH2 CA10 SYT4 PHYHIP JAKMIP1 GABRG2 CACNA2D3 NSG2 KCNAB1 AK5 ACTL6B CPEB3 UNC5A FSTL5 STX1B TAFA2 SV2B ANKS1B ATP2B2 ARHGAP44 HMGCLL1 DOK6 BEX5 JAKMIP3 PAK5 PEX5L CALY MOBP UBE2QL1 FRRS1L HTR2A CAMK4 GABRA1 SRRM4 NAP1L2 CACNG3 CUX2 RASGRF1 GRM1 NKAIN2 SCN8A RAB11FIP4 PCSK2 DOCK3 SLITRK1 CNTNAP4 MYT1L ELAVL2 SNAP25 IQSEC3 TMEFF2 BSN RTN4RL2 CPLX1 BTBD8 CERS5 MAST1 PPP4R4 FGF13 HTR2C KCNJ3 NECAB2 ARPP21 RIMS2 GABRB2 PACSIN1 AAK1 PAK3 TAFA1 CELF5 CELF4 SYN1 VIP RNF130 CALN1 JPH3 GABRD CDK5R2 KRT222 SLITRK4 CACNA1E GRM5 RIMS1 SYN2 C1QTNF4 NUP93 SST KCNK12 PRR36 LMO3 SYT13
